Paper: PMC8408182
Gene lists read by software from the paper's tables and supplementary files (Rummagene). Names were converted to human gene symbols, whatever the organism studied; row order is not kept.

Column: 41598_2021_95710_MOESM3_ESM.xlsx-Supplementary_Table_S2-Symbol
Caption: Table S1. The full list of differentially regulated genes is presented as Supplementary Table **S2**  Supplementary Table S2
Genes (265): MAD2L1BP CXCL1 GNAQ ERLIN2 CNPY3 LRRC8C LOXL4 ANXA2 ZWINT COL6A2 FGFRL1 OGT GIT2 PLD1 FOSL1 ICAM2 HSD11B1 APOBEC3G SON ATG4B STMN1 MAP3K7 ASAP2 AP1S1 CCT6A ZFP36L2 CD82 MGAT2 MS4A6A UTS2 CHMP5 FNTA SDC4 LBR SNURF SOD2 IER3 CCNE2 IRF8 BMP8B NCALD PDE7B ZNG1E NCOR2 TRAF1 TWIST1 NFKBIB CCL3L3 PRICKLE1 ADAMDEC1 NGRN VCL SORL1 MCM10 PC MAFF RGS16 C3orf38 CCNT2 NCAPG2 CENPA PLAC8 TUBA1A THOC3 DYSF SMOX ZC3H14 EIF4H RNF14 RBL1 SBNO2 PLS3 DDIT4L KCNG1 GPSM2 LRATD2 PNPLA2 TBL1XR1 STOM THBS4 AKAP7 SLC2A6 GATM CTNNB1 CACYBP ARPC1B CXCR5 GSTM1 VEGFA CHODL STAU2 TMED10 CD151 HACD1 UCN2 UBE2E3 PTP4A3 SPARCL1 PIGK IGFBP3 BRCA1 S100A8 TCEA1 GPHRB CRTAP AFF1 CAT G3BP2 PSAT1 B3GNT2 RBM4 DHX9 KNSTRN CDK5R1 JAK1 PRIM1 CAPRIN1 LTAP1 TGFB3 PHYH GPNMB MATR3 MARCKSL1 ST8SIA5 MSR1 OTUB1 WDR47 CCT7 HNRNPA1 CDKN2C HAT1 GPR160 GPR35 TSC22D1 BMI1 ICAM5 PPIC PCLAF CHEK2 RO60 OLIG2 ORC6 SNRPN RNFT1 HPF1 JMJD1C PGAM1 ACOT1 POLA2 MAP1LC3A CCL4L1 GNLY ALDOA ADAM10 TSNAX CACNA1E ANLN HSD17B11 CCL20 COL6A1 TCF12 SRC WDR1 TSPAN3 NCAM2 CDC25A HNRNPK BCL3 OSBPL3 ITGB1 SIVA1 RCAN1 WBP1L TNF SCAMP5 CCL3L1 RET BIRC3 MFSD2A MX2 HS3ST3A1 IRAK1BP1 CKAP2 MILR1 CD36 FAF1 PRDX2 TCP1 NUSAP1 GFI1 TM6SF1 JAZF1 HOMER2 A4GALT PHACTR3 AKIRIN1 TUBB6 P3H2 SMC4 SELENOT ARHGAP22 KLF4 SHMT1 FCRLA HES4 SCG5 GCNT1 HM13 AGPAT2 LIN9 AHSA1 MSH5 GPX7 NPDC1 CTSC ZC3H12A CCZ1B IFT122 EBI3 CCL3 MELK MBNL1 PSMB8 TMEM154 RAD51AP1 GOLM2 CD302 EPSTI1 ACTG1 GIMAP6 GIMAP8 YME1L1 ERP29 HIPK2 MAPKAP1 CCL1 SEMA4A PGAM4 TFAP2A GNG10 ASPM PSMC4 AK2 FCGR1A RHOT1 AURKB MCUB MNDA DHRS9 MAP4K1 CCL4L2 CCNC STING1 LNPEP DCK NUF2 BCL11A PPARD ALDH3B1 ENSA PTGS1 HMBS EIF4G2 CDCA2 FAR2
